Gene lists read by software from the paper's tables and supplementary files (Rummagene). Names were converted to human gene symbols, whatever the organism studied; row order is not kept.

Genes (17): DMC1, ROR2, ITGB1, CXCR4, WNT5A, DND1, BMP8B, GDF15, SYCP3, SOX17, IFITM3, MYC, ACVR1, ZP3, KLF4, PRDM1, STAT3
Column: 12935_2022_2792_MOESM1_ESM.pdf-2-POU5F1
Caption: provided by Addgene and Sigma, respectively [24]. The DAZL-sgRNAs sequences are: GAAGCTTCTTTGCTAGATATGG (Additional file **1**)  Additional file 1: Figure S1. PCR showed the DAZL withheterozygote (arrow). Figure S2. (A) Immunofluorescence assays showed the expression of DAZLin cultured A172mut cells. (B) AP staining showing PGC-like cells inA172mut glioma cells. (C) Thecomparison of indicated genes between A172 bottom cells and A172 upper cells Scale bar=25 μm. Figure S3. Increase expression of genes related to embryonic/germ cell developmentin gliomas versus normal brain tissues. *P<0.01. Figure S4. Associationbetween the expression of genes related to embryonic/germ cell development andthe pathologic grades/outcomes of gliomas. (A) RNA sequencing showing the mRNA expressionprofiles of the indicated genes in subtypes of gliomas that had different pathologicgrades. (B) RNA array showing the mRNA expression profile of DAZL in subtypesof gliomas that had different pathologic grades. Figure S5. Association between the expression of genes related to embryonic/germcell development and the pathologic grades/outcomes of gliomas. (A) RNAsequencing and clinical data showing the mRNA expression profiles of the genesrelated to IPS reprogramming in gliomas that had different pathologic gradesand outcomes. (B) RNA sequencing and clinical data showing the mRNA expressionprofiles of the genes related to IPS reprogramming in gliomas that haddifferent pathologic grades and outcomes. (C) RNA array showing the mRNAexpression profile of DAZL in gliomas that had different pathologic grades. Figure S6. Association between the expression of genes related to pluripotency andthe pathologic grades/outcomes of gliomas. (A) RNA sequencing and clinicaldata showing the mRNA expression profiles of the indicated genes in gliomasthat had different pathologic grades and outcomes. Figure S7. Associationbetween the mRNA levels of various genes and 1p/19q codeletion status ingliomas.(A) RNA sequencing and clinical data showing the relationship between the mRNAlevel of the indicated genes and 1p/19q codeletion status. (B) The ratio ofgliomas with 1p/19q codeletion to gliomas without 1p/19q codeletion and the meanmRNA values of various genes. Figure S8. Clinicalsignificance and prevalence of molecular groups among gliomas. (A) Patients with the same pathological gradeseparated by the mRNA level of genes in the gene group showed different overallsurvival. Figure S9. Appearance ofgerm cell-like cells in human glioma tissues. (A) Morphology and marker expression of embryonic/germ cell-like cellsin human glioma tissues.(B) HE stainingand Immunohistochemistry assays showing the germ cell-like celland embryolike structures at different developmental stages. Table S1. Sequencing data of CRIPSR-Cas9 knockout glioma cells. Table S2. Detailed information fromthe CGGA database regarding mRNA sequencing. Table S3. Comparison of geneexpression in subtype of gliomas with distinct WHO classification [...]

Genes (6): SOX2, BMP2, BMP4, DDX4, NANOS3, NOTCH1
Column: 12935_2022_2792_MOESM1_ESM.pdf-4-KIT

Genes (16): LIF, CXCR4, WNT5A, ITGB1, IFITM3, SOX2, MYC, KLF4, PRDM1, POU5F1, STAT3, ROR2, ACVR1, GDF15, NOTCH1, BMP8B
Column: 12935_2022_2792_MOESM1_ESM.pdf-5-Unnamed_0

Genes (15): SOX17, CXCR4, PRDM1, KIT, GDF15, SYCP3, NANOS3, ITGB1, DND1, ROR2, DMC1, DDX4, ZP3, WNT5A, IFITM3
Column: 12935_2022_2792_MOESM1_ESM.pdf-8-ACVR1

Paper: PMC9701408
